Paper: PMC12095150 (part 2 of 3)
Gene lists read by software from the paper's tables and supplementary files (Rummagene). Names were converted to human gene symbols, whatever the organism studied; row order is not kept.

Column: Table3.xlsx-SuppFig_S1b_DEGs-Unnamed_1
Genes (1480): PI3 DSP SLC39A8 FSIP1 WNT5A KIF6 SRRM3 GPR176 SLC24A3 CCNB1 ADGRG1 RAB6B TREM1 TTK ERRFI1 H2BC21 GAS1 NID2 ZSWIM4 CEP70 RASEF PKD1L2 ADGRG6 ROPN1B FOLH1 HSPB8 CA12 INAVA DDR1 CD200 FGF13 RFLNB MID1 CXCL13 POTEM SERPINB2 ID4 LIFR CCL13 SMPDL3A RGS16 CCDC181 IL12B NFIB FOXF1 TRAF3IP2 MMP8 ORM1 FCER2 OGDHL SPRR2D MCC NOS3 CHRDL1 PYGO1 DYRK3 MPP2 S100A16 COL9A3 WNK2 FSCN1 APBB1 WT1 SORBS2 RUBCNL DPYSL3 NEDD9 CSMD1 NCAPH KCNN3 DCT SYDE1 KIF5C CCNB2 LILRB1 NRN1 CKAP2L SLC2A1 HOPX PRC1 FCRLA JAK3 SNAI2 CD226 MMP12 PRR5 CDON LEF1 ARHGEF26 ITIH5 CRISPLD1 GCKR GARIN4 IGSF11 NPPC OBSL1 S100A9 IDO1 CAVIN3 HOXD13 TICRR LTBP1 NR4A2 NCKAP1 FERMT2 SKA3 CENPM PCLO G0S2 GAMT VNN1 AUNIP RFX8 SPSB1 TUB KIF15 AJUBA DMWD MYBL2 TUBA4A SVIL COL11A2 SH3PXD2B DZIP1 TFAP2B CCN2 FGF12 GPR19 SLC39A12 SEMA4C KRT79 ACTN2 SYN1 KIRREL1 TRPV4 IL15RA DUSP5 VANGL2 ADARB1 ABCC6 MAS1 AMOTL2 DEPDC1B TRIB1 FOS ST8SIA5 KRT80 PIK3AP1 ANKRD45 TNFRSF19 HOXB8 NDC80 MOK FAM124A CLEC4G FPR2 PDZD4 CXCL16 PLEKHS1 CERS1 FOXR2 ELOVL2 NPTXR PTPRK MOB3B FHOD3 LILRA3 SHANK3 REEP2 PLEKHH1 IL7 ANGPTL1 KCNG1 RBPMS FMN2 ROBO1 IL1RAPL1 KAZN KIF11 SERTAD4 UCN2 MAGEA12 GNG4 CCL23 CDT1 TARP CDYL2 TFPI2 ENPP2 STAT4 PROS1 ARSJ CADPS2 CCL3 CYP27C1 ACOT7 SOX6 SEMA5A NSUN7 MYBL1 LILRA1 DLGAP1 CSAG2 BMERB1 CCDC85C CDH24 C10orf90 KIF2C FERMT1 LAT CTAG1A TENM3 UBE2C YAP1 CCL4 H2AC18 ZNF462 ITGA9 SLC26A4 ARHGAP23 SLC7A2 CDC42BPG MYH14 B3GNT7 CHST6 IER3 ANK3 EYA4 KCNK5 ZNF280A CENPF E2F1 LAMB3 MNS1 KIF18A MPDZ DIPK1B CLCF1 RAB13 CRLF2 TCN1 CHST2 NFAT5 SALL1 SLC25A37 ROR1 PTPRF SPRY4 ATP10B PRDM8 MAGEA2B DPF1 NRP1 TEX15 DBN1 FAM186B LAMB1 PALM2AKAP2 MED12L ACKR3 CSGALNACT1 FZD4 IL7R PLAT MAPRE3 AIM2 IQGAP3 SRPX DTL KL AFF2 RAI14 P3H4 TBL2 DUSP14 GGT5 IL6 FAM178B PTGR1 PRIMA1 PRSS22 PDGFRA BAIAP2L1 CPEB1 LURAP1 SRPX2 EBF1 LRAT NEFL GALNT6 TANC1 ABCA8 PLEKHH2 CCNJL PI15 SPACA6 PROM1 RRM2 NECTIN3 ADAM23 PDE4B SHROOM2 C1RL ITGA10 AASS GTSF1 TSKU ETS2 COXFA4L3 ASIC1 MAP9 TROAP SOCS1 CT45A3 PDE1C DDAH1 IL37 DGKI MUC5B ARG2 GPX8 KIF18B BRSK1 KLC2 SERPINE2 S1PR3 IRAG1 PANX2 ADTRP FCAR SPRED3 DUSP1 CFAP20DC H2BC13 SLC35G2 MAGEA4 FIGN KIF20A IL23A ABLIM3 TSPAN13 SIX1 TRIM9 SESN2 VPS37D DIXDC1 TPD52 F2RL2 TYMS NANOS1 SCN1B ECM1 EGR1 PTPN14 NAMPT ANGPTL2 FSD1 TEAD4 FDCSP CHRNA5 CACHD1 EN2 NBEAL2 NLGN1 BFSP1 METRN EGF FRMD5 GNG2 TGM2 PIM1 ADA PCSK5 SMOX SLC25A4 MAP1LC3A PLIN5 GALNT18 COL19A1 BAALC AFDN ALS2CL GJB2 CEP55 PLIN4 LIMK2 WNK4 RNF128 ADCY1 HEY2 PCDHB5 SPARC ANLN SHROOM4 MRAP2 CISH SOCS2 ABHD17C KCNN4 LYN GCH1 COL5A2 PAWR SORCS1 CYP19A1 CCL3L1 MAGEA2 LMCD1 TUBB3 TSPAN6 ETV4 EDA2R FAM169A ITGB3 EFR3B JUNB PCOLCE PDGFRL LILRA5 DDIT4 C1orf122 PHF21B FKBP10 CCL19 SLC22A13 HAPLN3 TNFSF9 ELOVL7 MICAL3 PLXNB1 CLU GPR84 DBNDD1 TNIP1 LAPTM4B ART3 MMP16 PCDHB6 TPST1 ENO2 MMP14 C12orf75 RIPK4 GBP5 GAREM1 MCM10 ADAMTS9 HOXD4 ACTBL2 HSPA4L NAV2 CYP7B1 KRT15 SLC11A1 APBB2 CXCL2 COL27A1 CCDC102A CCNA2 TNFAIP6 MEIS2 CA14 LRP4 C11orf96 NR0B1 S100A3 GOLGA7B TBX18 CXCL5 TMEM198 MKI67 IQCJ-SCHIP1 LILRB2 MCEMP1 PAGE5 SGO1 HOXB3 B4GALT2 LOC107984449 AGMO ADGRE1 MAGEA3 MAMDC2 PIF1 ZFP57 BCHE CCN1 CCL15 SH3TC2 FLT1 CCL18 KIAA1549 NEK2 RHOJ BANK1 IL1A PHLDA2 SOX10 CCL2 PMP2 GATA4 PCDH7 RTKN SIGLEC15 CNTNAP3 LRRC8E FAM171A1 SLC25A23 ADAM22 DLX1 MAGEA6 CFI PCDHB2 LAMA3 GABRA3 SLC1A2 TMEM54 GULP1 ADGRA3 TMEM47 TLE6 CT45A1 FFAR3 QPCT CHST15 MYEOV ITGA2 HAPLN1 ULBP2 REM2 PARD6G ASB9 PBX4 TM4SF18 BUB1 SHISAL1 SCHIP1 CNN3 PIEZO2 SORCS2 CPS1 KREMEN1 PLEKHN1 FAT2 RGS17 KIF4A LCTL C1orf115 ZIC1 DLL3 TIMP3 DSCC1 LARP6 COL4A2 ITGA1 RAB11FIP5 TIAM2 KCNG3 C11orf91 DNAAF19 SCARF1 LIF COL22A1 CYYR1 FSD1L PCSK6 MATCAP2 GLB1L2 NSG1 ZFYVE9 KIAA1755 MMP10 SAGE1 PKIG SCUBE3 AGAP1 PSAT1 CORO2B MCTP2 EEF1A2 P3H3 SLC18A1 ATOH8 LGALS3BP FGFR4 SEMA3A VNN2 PCDHB13 SERPINB9 KIFC3 ACTL8 B4GALNT1 SCARF2 NDP ASIC2 CYP3A7 NCAPG LAMC1 GPC1 KIFC1 ITGB8 NRCAM TPD52L1 ZMYND15 KIAA1217 SHROOM3 LIN28B XAGE1B MARCO SOBP NLGN4X IGFN1 MRGPRX4 MAP1B EBF3 TUBB4A UPP1 APLP1 GAGE1 PKMYT1 TLCD5 DCBLD2 ILDR1 GAGE12G KDELR3 MAMLD1 SDC1 CHRM4 CCNE2 NMNAT2 RHBDD2 STEAP1B HIVEP2 BCAM MOCS1 ZEB1 MAGI1 TNC CXCL1 RPS6KL1 INHBA MTSS2 SPC24 VGF CDC42EP5 POLR3G CAP2 CT45A7 CXCL3 CCM2L CXADR DHRS3 B3GAT1 NPTX2 PHKA1 OSMR DLX2 TJP1 JCAD GLI2 SPMIP3 PTK7 CADM4 HOXC6 RBFOX2 TRABD2B LRIG3 GPRC5A WEE1 IL19 MAPK11 CDH2 HIC1 ETV1 ANK2 ATP13A3 IL1RN SOCS3 PLXNB3 PLP1 NEIL3 JUN TGFB1I1 PARVA CTHRC1 MCF2L MSANTD3-TMEFF1 PHLDB2 TSPAN12 P2RX6 NPAS2 CRIP2 DLEU7 DYNLT5 H1-3 ATP1B2 GXYLT2 FAM78B HECW2 ABTB2 TACC2 CNTNAP1 DLG3 HEY1 CCND1 DUSP2 TM4SF1 ATP6V0A4 SGCE PTGS2 VCAN PLK1 LRRC31 NLGN2 MT1F TGM3 HOXC4 TMEM98 GJA3 HSPG2 GPR158 SERPINA5 CCL4L1 CSAG3 ITGA3 NDFIP2 LRP2 CH25H PLEKHA4 EFNA1 ADAM19 IL2RA GK ADGRB2 CSF1 PCGF2 SERPINA1 NIPAL4 FFAR2 COX7B2 SLC1A1 GPM6B TREML2 IL3RA PCDHA1 KCNA2 PTTG1 PERP PLPP2 COL4A5 TRAM1L1 PCDHB7 MLXIPL HOXB7 RAD51 TMEM45B ADAM8 HRH1 MXD1 STRIP2 ZNF608 AEBP1 PPP1R9A DNER GCAT AIF1L SNX9 TPX2 ARSL ETV5 IL1B RSPH9 KCNS3 CAVIN1 DHRS2 ITIH6 NBL1 SFRP1 KRT18 EXO1 PLLP BMP6 ZNF365 MRGPRX3 CPNE5 SELENOW RHOBTB3 PCDHB16 LOXL2 NAV3 CST1 GNG12 PDPN ADAMTSL5 FXYD3 PDGFA OSBPL6 PLTP GDF11 PAPLN CPD EPHB4 SLC4A4 MTCL3 TUSC3 EPHA2 PRSS23 CASP5 LYPD1 NCAM2 LRP6 ARHGEF25 LAMA5 TRO SCN8A GLUD2 ACAN PRKD1 PTPRG COBL FAM20A IL31RA FZD8 KCNQ5 EHD1 COL6A2 EPOP GHR C1R FLNB SERPINA3 LARGE1 MDGA2 OIP5 PTPRS TBX3 BICC1 HOXB9 CIT ACVRL1 H2AC20 CRYAB RLBP1 ALDH1A3 SIM2 TRIM63 RNF182 FOSL1 OSBP2 PRTG CNTNAP3C HBEGF PPFIBP1 CT45A10 PIM2 BUB1B GPR3 CRACD IL36B CSF2 TRPM3 GCNT4 RRAS2 PLEKHG5 CEP170B KCNE5 SPATS1 CX3CL1 VMO1 IGFBP3 CHST3 CALD1 LONRF2 CNKSR3 TOM1L1 CSAG1 CSPG4 TWIST1 PRR16 S100A8 NRXN3 COL4A1 AMOTL1 CYP3A5 H2AC8 FAM167B MDGA1 PYCR1 SPTBN2 SERPINB7 ACOD1 LAMA4 HOXD8 AQP9 ZNF521 H1-4 SOD3 SLC16A10 KCNN2 NEDD4L ZC3H12A PAQR5 TMEM132A POPDC3 LINGO1 SCG5 PACSIN3 PNMA8A HES1 SLC26A9 MSANTD3 HMCN1 EXTL1 H2AC25 SYT14 GABRB3 PIMREG FGF1 ST3GAL4 ECSCR RHBDF1 WNT10B GRAMD1A LRCH2 SLAMF1 HAS2 CHPF FREM1 CYB5R2 TRIM46 NDRG4 TFAP2C PCBP4 ELOVL4 ARPP21 SOHLH2 CCL20 CAMK2N1 ERBB3 SLC22A17 CENPA DCHS1 ADGRG5 CDKN1A ADGRE3 DNAH14 PDLIM3 NFASC TNFRSF11B COL13A1 ARHGEF37 KLF15 LSAMP MET CHN1 PNPLA1 SCN2A CD93 RHPN2 SPRY2 CCL7 TOP2A GLI3 KIAA1549L FRMD6 MATN3 SEC14L2 SDC2 NKG7 POPDC1 ANKRD22 PGF LOXL4 SHC4 ANKRD18A CD82 LPAR3 RAD54L TERT ATP9A NUF2 SHISA4 S100B FJX1 SOD2 CHL1 DSG2 FAM222A HSPA12A FZD6 PTPN3 AFAP1L1 EGFR PXYLP1 BMPR1B CXCL8 POGLUT2 PLCXD3 MYO1B PF4 ADGRG3 SH3RF3 F3 RBMS3 LUM H2AC6 MYH11 NNMT PBK ROPN1 PKNOX2 GDNF MMP3 NGFR MC1R TFAP2A DUSP9 ITM2C CEACAM1 DMRT2 SIX5 FGD1 RHOH PODXL2 POU3F2 EFNA5 GJC1 GTSE1 HPD SLITRK2 COL6A5 SYTL2 TMEM158 ZIC2 ANKRD18B SNAI1 HOXC13 RYR2 ATP2A3 MMP9 AFAP1L2 CPXM1 CKAP4 MANSC1 EPHA3 OTUD7B CHEK1 SLC35F1 DMPK PPP1R17 SYTL5 FOXD1 SKA1 ABCB5 DLC1 HOXA3 NTN4 PLAUR PRKAA2 TLE1 DNAJC22 TLCD3A HPN HOXB6 MLLT11 TRIP13 SACK1D SUSD5 NOL4L SERPINA9 HCAR2 ASPM TEAD3 SLC22A23 GNG11 WASF3 PRRX1 HOXD9 LAMP3 LNX1 DDR2 ENTREP1 UPB1 APBA2 MGAM2 COL16A1 C1S KCNJ15 STAC FPR1 GPR37 LAMA1 MME IDO2 TRPM8 CD55 MAD2L1 DUSP4 SYNM CCND3 PMEL GFAP FGF2 SYT17 SCG2 SEMA3F FCRLB PRICKLE1 ARHGAP42 ANKRD13B COL5A3 PDCD1LG2 CDCA2 PTPRZ1 SPATA9 DNAH5 TIMP1 LRG1 STK32A C1QTNF1 AMOT TFPI CEMIP RNF157 YES1 THSD4 CCDC184 JPH1 CDC45 PDZRN3 KIF7 CFAP58 FAM135B SLC6A15 ADAMTS17 TCF7L1 HMMR GLDC MARK1 NTSR1 CCR7 CDCA5 ETV3L RNF43 BACE2 DEPDC1 IGFBP2 RPGR ENTREP2 NFKBIZ THBS1 DLL1 CKB EYA1 SYNPO MTCL1 THBD SPAG5 NTM MCIDAS H2AC19 H2BC4 SHISA2 MGP ENAH TSPAN9 SLC5A4 APOD TMEM121 CC2D2A SLCO5A1 PCDHGB1 TGFA ALOX5AP PLCE1 RND3 SGCD PCDHA6 PARD3 ADGRL2 FOXM1 SPRY1 WDR72 CT45A6 DTX3 EREG MRPS6 PCDH1 PLPP4 PFKFB3 PAX9 HOXA10 IGF2BP3 PCDHB3 LRRC32 APCDD1 MYH10 DIAPH3 TRIB2 TMEM44 GRAMD1C CDKN2D CNTNAP3B SPOCD1 NR2F2 BATF2 NFATC2 GRIK2 FBXO43 PLA1A MFAP2 UBE2S PCOLCE2 CAV2 RETN STX1A PLOD2 SNX7 RARB GREB1L SLC5A3 FOXD3 PRSS12 IL24 TMEM26 MAP2K6 CDCA3 PRAME PLCB4 ERCC6L NT5E AKAP5 KCNJ12 LRATD2 SUCNR1 AADAT PDE10A EBI3 FAM133A BMAL2 CTSL FBXL7 NRXN2 FOXC1 CYP1A1 PNPLA3 MEOX2 EHD2 PHLDA1 ARHGEF39 NWD2 ARHGEF16 HS6ST2 MOCOS EPDR1 DPYS BIRC5 GALNT12 FABP7 STON2 MIA TMEM236 RTN4RL2 EN1 MCAM PRR7 S100A1 SMAGP TYRO3 OSM ANO4 HTRA3 MAP3K7CL PDGFD NEU4 PCDHB10 NKX3-1 PAX3 PLAC8 CA8 CCL8 ANKRD29 PCDH12 MMP19 PCDHB8 EFNB3 MEI1 FNDC4 ADORA2A CACNA1G SMARCA1 SEMA6A WWTR1 CAVIN4 LYPD6 LDOC1 SEMA3B CFB MND1 TET1 KDR CD80 PLK3 LZTS1 CCBE1 SEZ6L2 RCAN2 RAC2 NKX2-5 TCF7L2 PCDHA3 GREM1 RXRG CBX2 PROCR CD209 SPATC1 GPR18 SORBS1 HAS1 RBM20 NRSN2 RGMB DAAM2 H1-2 ADAMTS15 TEAD1 MEX3A ASB2 POTEE CXCR5 GP5 PLS3 LAMC2 LPAR4 SAMSN1 CDC42EP2 BAMBI ADAMTS14 PCDHA7 MRC1 B4GALT6 GNAO1 DMKN LRIG1 AK4 PCDHB15 CHI3L2 SLCO4A1 HOXB13 TNIP3 FLRT3 PPBP MOG PRDM7 ETS1 FREM2 PLS1 NEO1 EML1 HJURP ADD2 GADD45A PPIC LHX1 PCDHB14 MAGEA1 RAPGEF4 ELOVL6 BATF3 PPARGC1A IGF2BP1 TMOD1 EMILIN1 HECW1 AURKB TMEM217 LGI3 SERPIND1 BAGE5 CTTN SLC4A3 IL36G DPP4 ALX1 TSPAN7 TMEM178B SLC41A2 C17orf107 CSRP2 HOXC9 ITPR3 MEGF10 CAV1 CYP27B1 MUCL1 OLFML3 S100A12 ST8SIA1 ASAP2 SOX9 XAGE1A TRIM51 IL13RA2 FST CHRNA6 RAB17 FOSB ZFHX4 ESRP1 SH3D19 E2F8 HMGA2 ARHGEF28 MAGEA11 PFN2 UBE2T LAD1 ZNF827 VEGFA CSF3 MSRB3 GPC6 LGALSL ADM HIF1A FHL2 VLDLR PRKCZ BEX3 SOX5 SULF1 SEC14L4 SERPINB4 DNAH9 PASD1 CDH19 FSTL1 HOXC8 SIGLEC10 PGAP4 MMP15 MAGEC2 GJB1 E2F7 PTCH1 NCKAP5 TBX2 MEIS3 NES PDLIM4 TNFRSF1B THBS2 CP ARHGAP29 CD274 SIGLEC11 JAM3 TLCD4 PLEKHG2 ULBP3 HOXC10 WWC1 TK1 CSRNP1 CXCL6 STEAP2 UNC13A GAGE2A GINS2 ENPP1 TBX20 CGREF1 MT2A FAT1 SLC28A3 PHEX PRICKLE2 RAB15 MMP7

Column: Table3.xlsx-SuppFig_S1b_DEGs-Downregulated_DEGs
Genes (1025): CALCRL ELANE TOMM20 PAQR8 LDHD PICK1 FAM50B ADA2 SOX13 SLC66A3 HPGDS PSMD6 TREML1 NCOR1 GPRASP1 IPO13 ZBTB40 TOX4 CD69 CABLES1 GAB2 IL18RAP MVP CD53 TCAF1 KLHL21 MFN2 LHFPL2 ZNF285 GCHFR LPAR6 PIGS ARHGAP11A PLIN2 NUP153 ADORA3 ZNF761 CIAO1 SH3PXD2A MPP7 BAG5 CKAP5 ADAMTS2 JAKMIP2 LRRC14 C11orf21 FBN2 KLF8 DNASE2B ELMO1 CDC6 LOC102724023 ANGPTL6 DOCK4 CD80 HLA-DPB1 DPEP2 RPGRIP1 TBC1D5 ZNF154 ZNF229 BAG2 EPM2AIP1 FGFBP2 ZEB2 CNGA1 NCAPD2 IP6K1 GPR34 LAX1 MYO15A SETDB2 RNF7 SLC25A44 REPS2 MRPL33 M1AP N4BP1 LBH MED7 ZRANB2 GOSR2 SERPINF2 OXSR1 ADAMTS10 SETD1A ALDH1A1 TRMT9B LTC4S FGD2 PAXBP1 PRDX6 GPC4 PIGL KLHDC8B MED20 SEL1L3 KIAA0753 RASSF2 AUTS2 ZFP36L2 CHN2 HR IQSEC1 TPSAB1 ABHD14A-ACY1 DISC1 ZNF660 ELAPOR2 KCNA3 HBA1 RASAL1 CIROZ COL8A2 ARMCX2 HHEX PMPCB UBAP2L SERPINF1 VPS4B EPB41 HS6ST1 SYTL3 OTULINL ACVRL1 CTSK APOC2 ADAMTS4 TDO2 MTRF1 RASGEF1B FFAR4 GATM ZNF600 ZNF85 ZNF256 SCML4 BLTP2 CDC5L SV2B CDC42BPB FCRL3 CD247 RNF14 LCMT2 APBA1 ENTPD5 PRORP ZBTB5 EFCAB14 CD101 EIF4A3 COG1 HOMER2 HS3ST2 ACY1 TPSB2 TBKBP1 ARHGEF17 TRIM66 HAVCR2 IL18 MTSS1 FGL2 ADGRD1 HBB FAXDC2 MAPK8IP1 CD81 G3BP2 SCAMP1 HLA-DPA1 PPP1R3E PIK3IP1 SELENOP SLAMF6 DELE1 AQR CLEC2B NFXL1 GAS7 ZBTB24 GMFG PPM1L NFE2L3 ZNF572 ABCG2 KLRK1 SNX17 GASK1B CD44 GNGT2 TECR CLYBL NR1D2 CD47 PMFBP1 ATP5MF DMTF1 MAML1 RIN1 FADS2 CEP170 HDAC9 CD72 LY9 CELF6 TESC SART3 GCLC CST3 AKAP12 ZBED3 CUL7 TTI1 SERTAD2 CXCR4 ZBTB39 FAM20B BAG4 C2CD5 H6PD FNDC10 RARRES1 NUP155 ARHGEF11 LZTS3 ZNF502 ZNF420 MED27 SLC25A27 MCF2L CFD SPOCK2 LPGAT1 OSBPL2 FUCA1 ZNF366 OTOA PPP6R2 ZNF253 CFAP73 CLOCK MEF2A CD9 KIF23 MACROH2A1 PKP2 SNURF TP53I11 GPC2 GCC2 TLR5 BAG3 ZNF736 CYBRD1 CACNA1D KMT2B ALOX15B AREL1 TM9SF4 OR6N1 ARHGAP25 MAP4K4 IQCB1 DLEC1 C1QC SEC24D C15orf62 TMIGD3 CEP350 PUM3 MEF2C ZNF540 CCDC144A TJP2 SEMA3E SYAP1 ZNF485 SLIT1 PREPL SRD5A3 CTIF KCNQ1 SLK TLK1 CD151 RPS6KA2 STAC3 ESPL1 SNX29 RAB7B FAM53B CCDC180 CBFA2T3 ME1 NHSL2 EPHB6 RNASE1 PITPNM1 DHX34 TIAM1 ITM2B WASHC5 ATP6V0D2 MARF1 HS2ST1 PIEZO1 ATP8A1 TFCP2L1 ZNF813 HGF ISG15 SLC9A9 NPEPPS KCNH3 SEPTIN1 SLC27A1 RBM8A SLCO4C1 PIGB MED24 PDE6B TRIM2 PECAM1 FHIT KCNK6 GRAP TOX SCO2 TGFBR1 TRANK1 HOMER1 C10orf105 BCL11B CD3E JCHAIN DCLRE1A XYLB POM121 RAB42 CELSR1 PRSS21 SLC7A8 CCSER1 CHST10 RBM19 TLR7 EEF1E1 MTFR1 ZNF491 VPS26A PDE3B AMZ1 LPAR5 BMS1 LGALS3 POLR1C PDK4 DEGS2 GIMAP6 TSPAN15 CYTIP NCOR2 PARM1 STOML1 PEX16 PPM1F SEPTIN4 TMT1A ARHGAP12 KIAA0513 AMDHD1 KIAA0319 CD244 CNR2 AKAP6 KBTBD11 CD40 TMEM220 CHST2 SNRNP40 AKR1C3 TP53I3 MFNG SLC37A2 IPCEF1 MSR1 KIT ITM2A FILIP1L CD63 KIF20B CLN8 MAP3K21 ATP6V1G1 CDYL FEZ2 BMP8B MGMT ZNF254 ZFP30 MCOLN3 EXOG CMTM8 LRIG2 KNTC1 ITK WIPF3 MINPP1 ZNF501 GOSR1 MED13 PPT2 MORF4L2 MAD2L1BP CST6 ATP5IF1 CD2 SLC6A12 ZNF516 TMEM59 RCE1 IER2 CTSV MNDA CDK11B CEP104 TREM2 VWF DCANP1 PCYOX1L S100A4 HBA2 CD37 USP15 DEFA1B SEC24C P2RY1 RGL3 CROCC UBE3C CHST13 DDX23 ITIH4 JUP CDC20 GNG7 DIRAS1 MS4A6A RBX1 ZNF727 NME8 SMG7 RGS12 FCHSD2 GGPS1 CLIC2 SEZ6L IL1R1 FPR3 CD4 CD27 RNASE6 URB1 CRIPT CAMK1D SRGAP3 L3MBTL4 PDE4DIP RASD1 CEBPA F13A1 KLF1 RNF10 PAN2 CD302 SLA2 PHACTR2 ARSG SDR42E1 HLA-DMA C5AR2 TECPR2 CLEC6A ASGR2 SH2D1A RNF125 CRHBP IST1 PRF1 TMEM86A HDAC4 ST14 ALDH2 ELL3 SETDB1 RCBTB2 CD3G ZNF626 LPIN2 ARHGEF10 KLRF1 ZBED4 RBP7 ARHGEF6 CD6 DGCR2 TIGIT ACSS1 ALK HLA-DMB CLEC10A BCLAF1 GAS2 TRIM58 LRBA GINS1 P2RY10 LOC107987423 IGLL5 CX3CR1 STX8 ZFYVE16 FCGBP MEST RABGAP1L HLA-DQB1 PADI2 NUP58 EIF4E2 MAGED1 GIMAP4 GASK1A CD70 TNFSF8 TRAPPC6A IKBKE SFI1 COX5A TESPA1 KLF11 CPVL ZNF816 CAT RAB3D CSF3R APOC1 CXCR2 ADGRE5 SEPTIN7 IL36R SLC4A8 LRMDA HELZ ENTPD6 GRHPR C1orf162 SGSM2 SCARB2 QKI SLC29A3 HOMER3 PJA2 TSC22D2 DHX38 SPATA12 IL6R SCARB1 DAZAP2 JADE3 SUSD6 ATG13 MAP4K1 PHF14 NFAM1 KCNE1 CCL4L2 CD180 RIMS3 ZFP14 GOLGA5 USP3 IMPA2 ZNF215 SH3BP5 STARD8 PGS1 TRAM2 DEPDC5 MLEC CD36 KCNMB4 RAPGEF2 BMF CRYZL1 PLCB2 HS3ST1 BABAM2 LRRC37A CD58 CARD14 HPGD RGS18 P2RX7 GTF2IRD1 NUDT7 PLCB1 TGFBRAP1 LEP FARP2 TNFRSF8 GAL3ST4 SPAG7 PLD4 SESN3 TBPL1 DTWD2 GOLGA8R TTLL4 PKIB F2RL3 PDIA4 DACH1 IFT140 MTARC1 SCIN GARRE1 NUP210 SDS MED21 FXR2 WNT2B ZFP3 ADAMTSL2 CIRSR ZNF264 RBM39 HLA-DRB3 CTTNBP2 CEP135 CD59 TSKS HLA-DQB2 NAPSA FCER1A MELK FOLR2 UTP14C MRPL19 CD48 MDC1 TC2N ZNF592 A2M TESK2 SLC40A1 ENTPD1 GIT2 HNRNPDL EI24 HS3ST3B1 TNNI2 SLC46A3 HACD4 HERPUD1 ADAM28 NELL2 SEC22B SLC23A2 ZBTB16 CEP41 TMEM63C PPP1R14C CUX2 TBC1D4 CD200R1 BZW1 HEYL MGST2 ARHGAP20 CHRD ICAM2 PDE8B IL27RA LYRM9 NMT2 PTGFRN ACYP2 GPNMB ACRBP JOSD1 ZNF704 PKD2L1 ZC3H11A ACTR8 VIPR1 GPR75-ASB3 KCNJ5 SDC3 LSP1 NR1D1 LMTK1 CATSPER1 CTSS RPH3AL TESMIN LRRC75A CLSTN3 LITAF FABP4 USP6NL SORL1 ZNF486 MPDU1 DHRS9 ZNF506 HLA-DRB1 TCN2 NUP93 DGKE MAFB PTDSS1 LAPTM4A RUSC2 SLC47A1 P2RY8 HSD17B8 TNNT3 DBP ENTPD4 NR3C2 LTB EPHX1 GPX7 HLA-DOA KIAA0586 GOLGA8N KIF14 TRAF4 MACROH2A2 TTYH2 LENG9 SPATA2 TM9SF2 AIFM3 ECHDC2 CORIN UNC80 KIAA0232 TMEM203 TNFRSF11A AZU1 CD38 ZNF391 SPON1 CDC42 GRAMD4 FCN1 HOXA9 RAB11FIP3 SAFB2 ARNT2 ACVR2A GSTO1 FIG4 SOCS5 EMC2 MICAL2 TSPAN32 LGALS2 PLPPR3 CEP57 ZNF418 SFXN1 PROC TMPRSS9 GREB1 ORMDL1 TNFSF13B TPSD1 GPR33 TMEM63A CDC27 URB2 PTBP3 ARHGAP32 RGP1 PRRG4 REC8 LPXN FAM78A SNRPN DZIP3 LY86 ABLIM2 ZNF432 CLINT1 WDR1 CD28 ZAP70 DPEP3 ATG5 GUCY1A1 FMO5 EPSTI1 PLXDC2 GOLGA8A DEPTOR LCK EPM2A NLRC3 TMEM37 RNF40 OTOF DENND4B CASP8AP2 GDF15 THOC1 PNMA3 FNIP1 TELO2 PSMF1 ANXA9 DDHD1 BLNK HSD17B4 FLT3 RB1CC1 CDA TNFSF18 CD68 FAM131B HLA-DRA KIAA0040 PUM1 ACP5 ACYP1 CREB5 TCEANC SFXN5 ACSM3 SUPT7L ZNF711 AP5Z1 GPR55 KCNJ1 FAAH IGSF10 CTR9 TP53INP1 PPIP5K1 GTPBP1 RECQL4 ARHGAP15 CPT1A SMPD3 GCNA MPZL2 USP34 ASRGL1 SEC16A APOE CHD1L TOMM70 ANKH RUBCN CD33 CDK1 TBC1D10C ECE2 ZIK1 CCP110 NUPR1 ZNF257 SPCS2 DDX46 SLC12A6 THEMIS2 ZNF14 ZNF141 TGS1 IQCN AKAP5 PVALB GRAP2 CD86 RALGPS1 MTUS1 ABCB1 ZNF623 ST18 CDC34 VGLL4 HTRA4 ALDH5A1 TATDN2 NYNRIN APBA3 RECQL5 RNF144A PLAA MED23 NIPSNAP3B PRKAR2B PDK3 ATP10A GNLY CD74 S100Z CDC25B ATP5MJ SELENOF MBNL3 SPTLC2 CCS SLC4A7 IL1R2 MATR3 RAB36 H2AZ2 CD52 SLC46A1 PPP4R1 ZNF573 KDM4A EIF2AK3 MRC2 STUM PFKFB2 GRIN3B HAMP PPP1R26 MS4A1 GIMAP7 MEIKIN TGM5 DOP1B ZNF646 APOC4 CD79B FEZ1 ZNF443 SYCP2L TENT5A ULK2 DNAJC6 TNFSF15 GPR155 IQGAP2 H4C3 ZNF91 CD79A TMEM140 MAGI2 ZNF518A SELL PIPOX TASL CYGB AMMECR1 AKAP7 FZD1 ZSCAN12 VPS9D1 FABP3 CD5 ORMDL3 ICAM4 TMEM170B ROCK2 ABCG1 ABI3 RIPOR2 MISP3 EOMES MAML3 EDEM1 CD8B P2RY11 RAB3C EIF5B C2CD2L KLHL30 RHOBTB1 CDH23 SKIC3 RAP2B PNMA6A KLHL3 PIP5K1B LDLRAD4 TRIM14 SIGLEC6 SLC2A9 MED12 WTAP IGF1 SLAIN1 SECISBP2L MED26 LIPA HLA-DRB5 FRMD4B JPH4 RASAL2 OLFM1 CD8A TMEM94 EPDR1 SCRN1 PLEKHM1 ZNF101 CLEC3B ACAP1 ZNF831 THRAP3 GFRA2 DCAF1 RUFY4 VAMP8 TIPE3 LPL KEAP1 MED17

Column: Table3.xlsx-SuppFig_S1b_DEGs-Unnamed_5
Genes (612): IP6K1 CORIN TECPR2 WASHC5 DOP1B SEC16B ASRGL1 RAPGEF2 TATDN2 SMG7 TMT1A FAM13A PIK3IP1 FFAR4 GCLC GNLY SEMA3E FUCA1 UBE3C LGALS3 SART3 AMDHD1 HLA-DRB5 DEPTOR ZNF285 MAGI2 CD74 MYZAP SCO2 CHRD TBKBP1 PRKACB PDE8B AXL AZU1 KIAA0586 GPRASP1 MAP4K1 SUPT7L C10orf105 ZNF711 P2RY8 GREB1 ADGRD1 JAKMIP2 LRIG2 TGS1 ADA2 CD2 DNASE2B CDC20 KIF14 HS3ST2 KBTBD11 MRPL19 CD302 CRHBP AMZ1 TPSAB1 PROC CD79A APOC2 ZBTB5 TRIM14 CALCRL ST14 NIPSNAP3B EEF1AKMT1 SRGAP3 XYLT1 ADGRE5 REPS2 TIPE3 MSR1 EPHB2 ATP8B1 FOLR2 ZFYVE16 ITK SCML4 CYP2U1 CEP104 LRRC37A CD81 PPP4R1 MAFB KLRK1 TMEM63A EFCAB14 DGCR2 TMPRSS9 ZNF704 DMTF1 COLEC12 ZNF831 TOMM70 CD9 CCDC144A CLSTN3 IGLL5 KCNJ5 NRG1 KLHL30 IQCK NHSL2 HGF DZIP3 SUSD6 GIMAP7 GCOM1 GINS1 LGALS2 PJA2 CCP110 ACYP2 RCE1 RNF144A HS3ST1 TSC22D2 PADI2 CD70 URB1 FABP4 NYNRIN PUM1 GPR33 TRAPPC6A HNRNPDL TOX4 NR1D2 SPON1 GARRE1 WDR1 TREML1 CD28 FLT3 CX3CR1 G3BP2 C5 MTARC1 TIGIT GRAMD4 KLF12 RASAL1 PHACTR2 AP5Z1 TGM5 GAL3ST4 CD4 CNR2 SORL1 NCAPD2 LAPTM4A TCAF1 PLEKHM1 CD36 CROCC ARHGEF11 FABP3 RIPOR2 DCLRE1A C2CD2L RAB3IL1 LPGAT1 HERPUD1 RHOBTB1 CHST13 BCL11B TESPA1 OLFM1 SLC7A8 CA11 TREM2 ULK2 RUBCN KLRF1 GNGT2 RET CD1E THOC1 RNF10 PDK4 CD72 CCSER1 JADE3 DTWD2 TOP1MT S100A4 URB2 TNFSF18 IFT140 TTI1 SDC3 RASSF2 SERPINF1 CD3E TNFSF15 RUSC2 NUP93 MARF1 POM121 CASP8AP2 CST3 TBC1D4 HLA-DQB1 PUM3 CD200R1 CD5 PAN2 HLA-DOA CDK11B MACROH2A2 PAQR8 TRIM58 UCHL1 RNASE6 CENPP TMEM63C LTC4S FIG4 JOSD1 FCER1A CD63 N4BP1 CD151 NR3C2 PMFBP1 ZNF646 CEP350 LPIN2 RTN4R FILIP1L CBFA2T3 SCIN STARD9 FCHSD2 HBB CD244 CTSK HBA1 ZBTB39 SELENOP ATP6V0D2 XYLB SERPINF2 ESPL1 LRRC14 NLRC3 ARHGAP32 LZTS3 CD69 TM9SF4 CDC6 AIFM3 ZBTB40 CCS ADAM28 RIMBP3B P2RY10 CTTNBP2 GPNMB MATR3 GAB2 BLNK CLEC3B TPSD1 SLC46A1 SLC29A4 NUP58 RAB7B HTRA1 TEX22 KIAA0232 FRMD4B EOMES DHX38 MFN2 OTOA PDE4DIP DNAJC6 KIAA0319 TOX BMS1 ARHGEF17 DOCK4 ME1 RBM8A EPB41 SPAG8 HPGDS PALD1 RAB42 DENND4B RABGAP1L IGSF10 LIMD1 CXCR2 SECISBP2L ZNF518A ADAT2 MS4A1 DDX46 GPR34 ABCG2 RB1CC1 HLA-DRB1 CD180 DDHD1 CDC5L NUP210 CUL7 TENT5A EMC2 C11orf21 ICAM2 CDC34 BCLAF1 GPR173 ARHGAP11A KIAA0040 CIROZ ASGR2 ATG13 ZBED3 MGST2 FGL2 RAB11FIP3 SGSM2 EIF5B IPO13 SAFB2 SMPD3 TRAM2 FGFBP3 ARHGAP20 OSBPL2 SETDB1 SFI1 PLD4 GATM SPOCK2 DGLUCY SNED1 SLK SLC12A6 PRF1 FAAH KIAA0513 EIF4A3 CARD11 RNASE1 CLEC10A TNFRSF11A KCNJ1 ACRBP RARRES1 JPH4 PWWP2B SLC40A1 HBA2 CAMP MARVELD1 PKD2L1 RGP1 TMEM37 KDM4A MEF2C TMEM220 KIAA0753 ADCK1 CFAP73 ARL10 THRAP3 SETD1A CTIF HTRA4 PTBP3 DPEP2 FCN1 EXOG KIT DELE1 MMP2 AQR DEFA1B SLC25A44 LIPA ZNF432 PPP1R26 STARD8 VWF ZNF516 FAM20B TBC1D5 SCRN1 HLA-DPB1 LPAR5 EPM2AIP1 TMEM94 NHS UBAP2L VGLL4 ANKH FAM117B ITGA11 FAM53B ARNT2 CEP57 SEC16A CD6 ABI3 IL36R CST6 CCDC152 RPGRIP1 RASD1 IST1 USP15 PRORP SLC2A9 TOMM20 FCGBP LPL CD8A KCNQ1 LY86 CXCR1 GRAP TGFB2 SLCO4C1 LTB STARD13 USP6NL TRANK1 TDO2 FARP2 KMT2B AREL1 ZNF623 CLEC2B IL1R2 HEYL CEP135 SPECC1 HSD17B8 SLC23A2 APEX1 PVALB PARM1 CD68 CDC25B MED12 ZFP36L2 HLA-DPA1 NME8 CAT ECE2 UNC5B ALDH1A1 CDC27 SUSD4 BLTP2 HLA-DMA LCMT2 TPSB2 MAML3 S1PR1 APBA1 IPCEF1 LRRC34 IQGAP2 KLHL21 HDAC9 ZBED4 RPS6KA2 SLC37A2 BZW1 ADAMTS10 MVP ZEB2 SPCS2 AMMECR1 CAMK1D CEP170 LPAR6 NELL2 GIT2 ARMCX2 SV2B ABCC4 USP34 CEBPA GOLGA5 PIEZO1 ZSCAN12 RUFY4 RBM19 TELO2 CDC42 PTDSS1 FAM131B ME3 MAML1 MS4A6A IMPA2 HORMAD1 SNX17 SEPTIN7 ACAP1 IQSEC1 CFD OSBPL1A NFXL1 ELMO1 ZBTB24 PKIB CD79B UTP14C TNFSF8 CRYZL1 SLC29A3 CLINT1 REC8 DAZAP2 RIMS3 PRSS21 ZNF366 LOC107987423 ST18 TP53 LY9 DEPDC5 IL18RAP TFCP2L1 MED13 LDLRAD4 CD59 KCNH3 DHRS9 ARHGAP15 LRP5 LCK TCN2 DPEP3 SLC18B1 JRK CNGA1 RBX1 BMF KNTC1 HELZ PPP6R2 USP3 S100Z CKAP5 CPVL DCAF1 PGM5 C2CD5 NUPR1 HDAC4 DHX34 ACSM3 NUP153 RGS18 TRIM66 ACYP1 EDEM1 CPED1 SPATA2 SEC24D SH2D1A LRBA FAM78A KCNA3 SERTAD2 MTSS1 ARHGAP25 SPATA12 RNF40 BACH2 RGS12 TLK1 HS3ST3B1 APOC1 CD247 MRC2 SORBS3 CD52 KEAP1 HLA-DMB EPM2A F13A1 GASK1A MLEC TSPAN32 GPR55 ZC3H11A CDA PHF14 CUX2 TLR7 OXSR1 MED24 ADORA3 PSMD6 TGFBR1 KCNMB4 DLEC1 LEP PPIP5K1 MELK
